Source: Rummagene, which extracts columns of genes from supplementary tables. Genes are given as human symbols even where the study used another organism, and not in the table's order.

Genes (963): KPNA3, GNG10, MSC, MUS81, BLCAP, PIGN, RNF2, STON1, FOXJ2, MDH1, EPM2AIP1, GTPBP3, TAF12, MYO3A, ACY1, TRIM68, TMEM87A, PRORP, ATP5F1E, UNC13B, JOSD1, SMAD1, PURB, TPR, SUPT7L, DNAJC16, ZNF135, CDC42EP4, RPP14, CELF2, LRP3, TBCC, RPL41, PLOD2, CNEP1R1, DTX2, CNN3, PPP1R2, IER5L, PRKCSH, CHCHD3, ASXL1, TUBB4B, FAM107A, PSME3IP1, DNAJB14, SF3B5, TP53BP1, RAB40B, GAS2L1, CARS2, ARMC6, TTF1, TXN, SAT2, MORF4L2, SAV1, AHI1, SLC30A7, EIF3D, PDGFC, RPLP2, ZNF444, DNM1, ZNF711, KDM3A, ZKSCAN7, DNAJC8, TCERG1, GRIPAP1, GOLGB1, WBP1L, STXBP2, ZNF835, RMND1, RABL3, TMEM170A, ZNF410, ANKRD1, TARBP1, GANC, AP3B1, H4C3, DLL1, PLAG1, ZNF248, PAPSS2, TBC1D8B, DCX, DEGS1, KIF9, CFAP68, NBR1, PLEKHG3, SASH1, PDCL, TRIP4, IL4R, BCL9L, SCMH1, NOL6, TIAL1, OSGEP, YEATS2, SLC49A4, TMEM63A, TRPV1, HCFC1R1, TCEAL4, ZCCHC9, CNTNAP3, NCBP3, SGMS1, ZNF70, LEPROTL1, MPV17L2, YJU2, NEK3, ZMYM4, YAF2, MSL3, ZNF609, PEX1, KIFAP3, VGLL4, TM9SF2, RPL10L, NDUFB3, MAN2C1, MAP3K12, PHF8, PKMYT1, ZNF667, SGK1, NKTR, OR5T2, BCKDHA, CITED2, PPP2R1A, ZNF671, EIF2AK3, RNF24, H2AZ1, SMDT1, LRAT, TMEM259, PALM2AKAP2, RABGAP1, P2RX1, GOLIM4, ECHDC1, IDH3A, KCTD15, FYRD1, PLAGL1, SEC63, CDC42SE2, PTPRD, PIP4K2B, ZIC1, DYNLT5, NRXN1, HAPSTR1, DPY19L3, PCDH18, CLTB, TMEM220, PINLYP, ITGB8, MLH1, NSMAF, TRIM16, RC3H2, CAVIN1, ZFAND1, B3GALNT1, MED23, ZNF326, SNRPE, CCDC12, OSBPL1A, NEMF, CLN3, SARAF, CPE, SEC22B, TARBP2, TIMM23, INPP4A, POU4F1, TOM1L1, APEX2, HINT3, LMCD1, REXO2, SLC10A4, CCDC174, ELL2, LRFN3, HS6ST2, ZNF710, SLC44A1, ANP32A, NME7, NFIB, ADAMTS3, ACAT2, NRIP1, TRAF3IP2, AQP4, DRAM2, TMA7, STAC, LYPD1, SECISBP2, H2AC25, PGAP2, CA12, NAA30, CSTB, POLR3D, ROBO3, EXPH5, ARID5B, MNS1, TMEM245, IQCK, CCDC93, PIP4P1, AKR1C1, MRPL27, DNER, AHSA1, PKIG, ABCF2, AK1, SPAG16, GRK3, DMXL1, NDUFA6, GALK2, GSTCD, RNF31, TMEM254, ZKSCAN4, SGK3, PRDX4, TSC22D1, JADE3, SP2, SPIN2B, RAB15, KDELR3, LSM3, PRRG1, KATNB1, TXNRD1, SIN3B, TAOK3, ARHGAP32, SPATS2L, TNRC18, KLHL18, IFT52, EHD4, SPAG9, SH3BP4, ZNF654, RXYLT1, LCMT2, PSENEN, RAB7B, TXN2, ZNF529, KIAA1217, SPARCL1, SLC35F2, ASAH1, PPP2R3C, CYP2R1, IFT27, HACD1, CDS2, BEX3, PIK3R3, CSTF3, ADD3, HNRNPUL1, PIGF, SCARF1, DYNC2I1, LARGE1, LIN37, THBS2, MKRN1, VOPP1, SLC39A14, MAP3K11, DNAJC9, ZC2HC1A, TOX, LRP2, PCDHB10, PSMA1, FN1, SCN3A, UBE2S, ORAI3, SLC2A5, PERP, SERF1B, BEND4, OSR1, BIVM, STARD9, ATG13, INF2, TEX30, HBG1, TMED3, SLC25A37, FAP, DCAKD, RNF8, C20orf96, COL7A1, CHD2, SDCCAG8, CSTF1, TFB2M, TSPYL4, PICALM, PRCP, CEPT1, EEF1D, DDA1, ELP6, ZDHHC6, SLC36A4, ZNF219, WDR5B, TNS3, TLE3, SHLD2, CUTA, MPO, HECTD2, MEF2A, ARX, RPL36AL, TLCD1, SEMA3C, COG6, FAT3, ANP32B, APOM, COX6C, DERL1, RERE, GLIPR2, SEC61G, ALKBH1, LHPP, UBE2E3, CSNK1E, FAU, APP, GDE1, C1orf21, CEP95, TFPT, ZNF85, ZNF470, MANBA, COMMD3, IFI16, DHDDS, PRPF19, RPL15, BGN, PCCA, RIPOR3, UBALD2, CNPPD1, FHIT, TNFRSF12A, DUSP7, ISOC2, MICA, RSRC2, TCEAL8, RAB17, GBF1, NPR3, RCBTB1, IL1RAPL1, SELENOH, CDC123, ASCC2, CACNA2D2, PDE1A, TRIO, EPS8L2, ZNF629, SEC24A, LAMB3, PAFAH1B3, SLC2A10, ACTR1B, NR1H3, RABEP1, ACTR1A, SLC35G2, URI1, DPY19L2, RO60, RBM12B, PIGL, PARP8, COL24A1, NOP53, B3GALT4, SFI1, NAP1L5, LRRC49, PPIP5K1, DDX39A, ARHGAP1, UCK2, NEDD4, SH3BGR, RHOBTB1, DCUN1D5, LHX2, MAP1LC3B, PRDM16, PLK2, PPFIBP1, ARMC8, GNA13, MORF4L1, SENP2, ERH, GYPC, STK32B, CS, OTUD7B, RAB25, MICU3, TMEM60, PEX11A, SERP1, COG7, LRRC3B, CEP41, OCRL, INO80C, SMARCA1, CCN1, SATL1, NDP, SEH1L, TP53I3, RBFOX2, TMEM45A, ORC6, UBE2W, GSTM1, PET100, TRPC4AP, VCPKMT, SUOX, SRBD1, CAVIN3, GPRASP1, SPART, SLC39A8, SHQ1, WFS1, SLC1A3, CASP9, FEM1C, TIMM9, BSCL2, SF3B1, SERPINI2, STRN, UNC119B, UFC1, CAAP1, AKR1C2, TUBGCP4, UBALD1, KLHL5, CRYZ, PLA2G4A, SPTLC2, SAMD13, RAP1A, NUP62CL, PRSS3, THAP8, NVL, RIC8B, BBLN, NF1, MOBP, SPINK2, EPS15L1, PLXND1, QNG1, SON, RHOBTB3, ABHD6, EMC9, BPNT2, CDK14, NFS1, KARS1, SFT2D3, ARID1B, SEMA6D, SMYD3, EPB41L3, UBL5, ST3GAL6, PSEN2, TMEM109, SLC25A27, SLC40A1, RPL21, PSMC2, DPM1, PALB2, PREPL, MKKS, SULF1, DTNA, PAPSS1, PON2, SLC1A1, UBP1, ZDHHC4, DUSP12, GTPBP1, GAS1, DDX20, RUSC1, SCD5, FBLN1, PPP2R5C, RUFY3, RAI1, KLHL4, TMEM38B, P2RY1, PPP1R26, SYPL1, HEXIM2, CTNND2, MRAP2, RAB2B, ENTPD1, ZMIZ1, RBM7, TCEAL1, ARHGEF2, LRIG3, GOPC, PCM1, USP39, NID1, SMARCA2, UBA52, DHCR7, LUC7L2, ZNF184, TXNDC5, AP1G1, CNN2, TBCA, AVL9, PLCH1, NSMCE3, PHLPP1, NIF3L1, PRSS2, CIBAR1, TOMM40L, GTF2H2, ANKH, ZSCAN31, SORBS1, TBK1, SLC1A2, RPLP1, SLC19A2, RANBP10, MEGF10, TMEM230, TICAM2, LDAF1, SLX1B, ABHD11, CCN2, PIH1D1, GRIA2, REC8, PHF23, CSPG5, WDR49, TLE2, COX4I1, NBPF14, DPAGT1, TBL1X, SLC24A2, VWDE, CDC5L, ST3GAL2, FGFR1OP2, ANKRD49, PANK3, C1QTNF4, TFEC, EPS15, DNAAF9, MAP3K20, AASDH, PHTF2, RNF121, GOLGA4, APLP2, RGS10, RTL6, S100A2, SUGP2, PHTF1, THG1L, GABBR1, PKP1, ABHD2, COMMD7, RBM4, TXNRD3, NUDT11, RARB, FAM20C, CA4, TCEAL9, TYW3, TRAF7, PPM1F, SUPT4H1, GUCD1, APH1A, TMEM43, PPP2R3A, SLITRK4, ISCU, PIGP, ZBED8, ROMO1, HSPBAP1, THAP1, ATG4C, EMC7, CTSO, BNIP1, ATP11C, TSPAN3, BBX, TIMP3, SART3, VPS8, PLEKHA3, PAQR3, PEX2, AJUBA, SSBP2, SCNM1, NREP, ST6GALNAC5, SELENOP, STX2, ABCA13, DNM3, MED25, SLC22A16, GPR108, ENPP2, UBL3, TMEM108, FAXDC2, RFX1, MTMR1, KLHL28, TOMM34, TPRKB, TMEM160, RPP25, STT3B, R3HDM1, USE1, RPL32, PGRMC1, SLC39A9, ATP5MG, TMEM208, RAB5B, SPATS2, ATP5PB, APOA2, AQP2, EXOC4, SNX1, SLC41A2, SNED1, FERMT1, SLAIN2, CEP20, XRN2, DENND4C, PAN3, SP8, COL12A1, MAPDA, TM7SF3, MZT2A, PSMB4, EIPR1, ACOT8, CALD1, RASGRF2, MCTP2, ETNK1, THSD7A, DCTN5, TPD52L1, CA2, SCCPDH, RBIS, GNG2, SPARC, COL4A6, NENF, TMEM123, NCOR1, KAT6A, ATP5ME, RSL1D1, PGAP1, PLSCR4, SERPING1, SCAF4, PARG, SERPINB6, MINDY2, SV2A, SRSF4, SIRT5, CFAP36, FEM1A, RASA1, GXYLT1, REPIN1, STX3, RRN3, TRPC1, RPS29, AGBL3, NADSYN1, VAV3, DHRS3, CMTM4, NEBL, MBOAT1, VIPAS39, NEK1, GGA1, STMN1, SKA2, TRAPPC6A, PRPF31, SMG5, TNFRSF1A, POLD2, IGFLR1, POLR1A, NMT1, ZNF606, MTFR2, SMIM3, GLG1, DYNLL1, GTF3C4, HIGD2A, TRIP10, RPRD1A, PSMD9, PLEKHA5, COPE, GORASP2, TNFRSF21, ACO2, RSPRY1, TSC22D2, TBC1D10B, RNF25, ARHGAP11A, PPIL3, SCN9A, GSK3A, MOV10, PHYH, PGAP3, DNM2, SMIM7, SCAF1, RNF146, IWS1, TSPYL5, RPGRIP1L, ING1, VRK2, ASB1, PDZD2, RETREG3, ELN, INHBC, MAPK14, TCEANC2, PTCD3, RAB5A, RAB38, RAB3GAP2, MCC, ECPAS, BAG6, TNFSF4, SCARB2, RYR3, ACER3, SERPINA1, RRAGD, PEA15, PDGFD, PBDC1, FOXG1, CDK17, ZNF189, COLGALT2, PLCB4, CDC45, RBM22, ENSA, LAMTOR2, TUBG1, CALM1, SNRNP70, NSD2, TMT1A, TMEM9, TSPAN2, ZSCAN9, IFT70A, TCF20, STK36, ANO8, DDX49, TBP, TTC28, POLL, SEPTIN11, NAA38, EDF1, FBXO31, RNF144A, GRPEL2, TRAPPC5, CTSZ, ZBED4, CHN1, ACTMAP, DVL2, SPRED1, ODF2L, GOLGA8B, SEMA4F, TMEM59, AMIGO2, CCNL1, IDI1, NPAS2, DCTD, KIAA1143, PLCB1, CLMP, CHCHD5, GATAD1, STK11IP, BRK1, DDX24, TMSB10, COTL1, PCNX3, CYP1B1, WASF1, SPIRE2, PRPF38A, PPIL4, PNMA1, MOB3B, PUS7L, PSMA6, EIF2A, HMG20A, NSUN3, IGDCC4, VMP1, PSMB1, RAB13, PIK3R2, LAMA4, SPIDR, CIAO2A, SLC7A6, INTS12, DCLRE1C, CHST13, GDI2, SERINC3, SNUPN, TMEM135, STAU2, PEX12, EBF1, NDUFS4, HNRNPH2, KDM2A, SYNGR1, HBP1, GSTT2, PAIP1, CACNA1A, NDUFB2, ZBTB1, FZD10, MED12, STAT5A, GPC6, OBSL1, C12orf60, DDX23, OXA1L, DYM, TFPI, GNG12, ATP6V1A, GPAM, AMER2, AKIRIN2, DRC8
Column: EHF2-12-250-s001.xlsx-Sheet1-NDUFAF1

Genes (808): XXYLT1, ATF3, HMOX2, NDUFV1, TAS2R45, SIRAL1, SBSPON, SKIC8, TSHZ2, NBEAL1, ZNF701, OTX1, PDSS1, GBP2, CRACR2B, ACAA2, LGR6, SF3A3, WAC, RBM17, TBX6, SOX14, ZCCHC14, KLC3, HDX, KIF14, EIF2B2, EIF2B4, MNAT1, MAP3K1, GIMAP7, MACF1, WDR81, TTC13, POLG2, ARRDC3, ACTL6B, ATP1A3, CCDC74B, OR1D2, ZNF513, DERL2, ANKRD31, GPR119, ZNF35, COPS7A, GIMAP8, RASEF, MAPRE2, RCOR3, PRSS58, ITGB3BP, MAGEB4, MYO9A, H3-3B, SMARCD3, HIVEP3, PLPP5, ANGPTL6, CTNNA3, WNT6, MS4A6E, RECQL4, PRR16, MAGEB5, BBS9, DLGAP1, WRN, CYP11B2, ITSN2, CTSS, ZNF428, PLAA, SVIL, WNT5B, GAB3, PLPPR2, CTR9, KDM4B, AMT, TMEM18, GSPT1, OSTC, TNFAIP2, PIP5K1C, CDK12, ACVR1C, ADAMTS5, ACTRT3, PCSK5, PIK3R5, GLRB, HLA-DQA1, RFNG, FBXL19, NKIRAS1, HIF1AN, PBK, HCFC1, HLA-DPA1, HMCES, GMPS, POLDIP3, KMT2C, CCNK, DPF1, SLC25A42, GUSB, NFRKB, ABCG8, GALNT18, GIMAP6, AFTPH, ATP6V0E1, POLR1D, GDAP1, FGL1, PPOX, ZKSCAN5, HAS1, INO80E, TRIT1, UXS1, VRK3, FYB1, TAGLN, ARHGDIB, CTSH, WDFY3, CDC37L1, TMEM205, EMP3, PLSCR1, SUPT3H, NUDT8, ATP6V1D, ESX1, GK5, ANXA4, KIF19, RTRAF, DENND10, CLCN1, PRCC, FBXO16, USP3, PCGF3, RUFY4, JUNB, GC, RTF1, MMADHC, RTN2, ZNRF2, KCTD18, MRPL51, CHST1, UQCR10, GADD45G, MYBBP1A, MRM3, STXBP3, TMEM94, SLC46A3, ARL5C, ETF1, HLA-DMB, ETFDH, HMSD, CCDC60, SYF2, SAMD7, BDP1, TDP2, VPS52, MAPK12, ALDH5A1, NEUROD2, COXFA4L2, ELL3, ELAVL2, C14orf119, RARS1, ACTR6, ZNHIT3, ZNF551, PDZRN3, NCBP1, SPINK7, HSPA13, RCSD1, DEFB126, CERCAM, PRDM13, FXYD7, MBTD1, KIRREL2, POLQ, SPIRE1, ABTB2, SMAD9, PLRG1, C6orf163, EFHC1, MDC1, SMARCC2, CREB3L4, LCE1E, SNAP23, DCN, GPS1, WWP2, POLR2E, NALCN, CDC50A, PPP4R2, CDO1, OR7D4, NPLOC4, SMIM20, IL10RA, DIAPH3, PMF1, NMNAT2, PSPH, MPND, FAM76B, MAP2K7, HEPH, KRTAP22-1, VAPB, DIMT1, ELAC2, ENPP7, NPDC1, HDAC9, MOSPD3, PELP1, ZNF202, XAB2, VAT1, LPAR5, C1orf174, MTREX, PPP1R11, RND2, MOCS1, RALGDS, HES6, MYNN, PCGF6, RNF43, NSD3, SORT1, TSPAN4, CDH19, PENK, MRPL43, RNF14, PSCA, CTDP1, PTPRQ, EIF2AK4, IK, TRHDE, ZC3H18, RCHY1, MUTYH, FAM174C, WDR6, SLC52A1, TTC39B, TRNT1, ACVR1B, ARMCX2, PLPP3, PPP1R15A, TOE1, GEMIN7, GJA8, PFDN6, HIF3A, REXO1, LPAR2, P2RX2, ADGRL1, P2RY12, NRSN1, TRPA1, ARHGAP40, COL1A2, CIMAP1C, USP16, PGM2L1, ACBD3, ARL4D, ZFP36L1, ZNF226, FIG4, CDC25C, YLPM1, DGCR8, PCYT1B, PITX3, ERCC2, WDR33, MALL, BATF, UBXN8, NELL2, KMT2E, MRPS12, PDZD11, CREBL2, RAD9B, MRPL3, RNF40, MRPL47, SERPINB10, CRTAC1, FBXO22, EIF2B3, ERCC5, SNAPC3, GRB2, COX6A2, HSPH1, WNT4, RAD1, COL3A1, ACADS, FOXO4, KIF7, RIOK2, TXNDC12, NR2C2, WDR53, FZD9, MMP15, AHCTF1, WDR20, ESRRB, ZNF677, PRPSAP1, WRAP73, ZFP36, TRA2A, BEST1, GGPS1, UIMC1, NXF1, RGCC, CDH18, MED13, NR5A1, MED11, SOAT2, WDR82, NTAQ1, LPP, EIF5A, ACOX1, AUH, WNT16, KRT39, PCGF5, ARRB2, THSD1, WNT2, ZWINT, DNAH8, MTHFD1L, KLRG2, ITPKA, DGLUCY, KLRG1, HS3ST3B1, MSH3, GPANK1, PLPP6, GIMAP5, GADD45A, FXYD3, TMEM14C, CHCHD10, ZNF197, ATAD3B, PPP1R15B, ZFAND6, FZD3, TAFA1, SNURF, RBBP9, ULK2, GYS1, NR2C1, ZNF664, DCSTAMP, FAM114A1, ZNF136, EXOSC3, CLP1, LRIF1, BMPR1B, CENPI, MED24, H4C7, RTL8A, ZFYVE19, SUSD6, HMCN2, PITX1, RBM10, AADACL2, HLA-DRB5, POLR1C, PAK3, CLASP1, SEC11A, GRK2, SLC25A23, NHLRC1, WNT8B, GPN1, NPEPL1, NID2, CELF1, WNT8A, ZCRB1, SIGLEC12, FIBIN, DFFA, PCF11, RAD17, VAMP8, MASP1, USP49, OARD1, COL4A4, NFKBIB, RND1, BOD1, CLTA, FST, ADIPOR1, XPOT, FBXL6, FTSJ1, ETHE1, ZNF354A, LSM1, DBR1, WWC3, UTP14A, MR1, RAP1GAP, PRKAR1A, ZNF174, RBM23, CDCA4, RAB4B, TOB2, GTF2H3, RNF216, INHBB, PXN, STAP2, ZNF140, CEMIP, WDFY2, SMNDC1, ZNF300, JUND, NEUROG1, CFAP47, SPEM2, RSAD2, ZNF516, BYSL, CEP89, BDH2, ZNF185, RPL36A, ZNF521, TMEM204, FES, EYA3, ARMC9, UBR1, DCTN2, DTD1, UGGT2, GRK6, STK10, POP5, USP25, PTPN6, PRKRIP1, TJP3, MLLT6, CLN5, P2RY11, FICD, POU5F1B, ADAMTSL1, EXOSC8, INCA1, NUDT4, APLF, NDUFB5, ZNF112, CPT2, UNC119, COPS2, PRELP, MED17, TTC4, CYBA, PIK3CD, OR2H1, ADAM28, ANGPT4, POLR3E, BTG1, ALDH1L2, SRRM4, OPN1SW, PCDHA1, LTA4H, AIPL1, CCDC33, OGT, PNPO, AGO2, GIMAP1, KREMEN1, ALKBH8, GSC, PPAN, ATG7, PDE4C, TIFA, ZNF593, ISG20L2, AATF, DACT1, UBXN2A, TAAR5, RARS2, NCDN, FANCC, EXOC5, TBC1D10A, IMPG2, SMPD1, UFD1, ZCCHC3, SENP6, OMD, FAM120B, ZNF335, SNX8, RMND5B, C22orf15, PXYLP1, ZNF646, WNT10A, HTR7, NR0B1, KIF20B, CLRN3, DLX5, DPH3, ZSCAN32, MRPL58, CGGBP1, PILRB, DDX31, SEMG1, TFDP2, NUP153, ZDHHC20, NUP210, NDUFA2, ISL1, DRG2, WNT7A, MAGEH1, DNAAF19, MED19, MS4A7, RIN1, SNAPC1, METTL26, E4F1, ARL4A, SYTL4, NIT1, ZIC4, SLC2A12, LVRN, NPPB, USP10, PODNL1, MAGT1, RDH11, HMHB1, DAZAP1, FTL, PAXBP1, METTL14, ZDHHC15, ASCC3, EGFL7, PPID, EZH1, ERF, ZSCAN2, MYBPC2, TRIR, DOC2A, DARS1, ECE2, BIK, SLC19A1, PHF19, ZSWIM9, SMN1, TM2D2, CXCL5, TRAM2, ARID4B, POLE3, IL38, TAX1BP1, GRID2, ISLR, TBC1D17, IL1R1, SLC24A1, ALX1, IDH3G, ODF2, NANOS2, ABLIM1, HSPB7, SPCS2, TBC1D31, NMUR2, DNAJC10, MRPS11, CYP21A2, KIAA0319L, ZNF786, FAM168A, ABTB1, EIF5AL1, PHAX, DBX2, WDR36, SNRPC, LHX5, ERAS, DNAI7, OR5K4, DPF3, PPP1R10, HMCN1, CPSF3, CFAP20, TAF7, GLT8D2, AIMP2, PIK3R1, SLC17A9, TBCE, CDH23, TMSB4Y, BICRA, WDR62, XRRA1, GOT2, YIPF7, MYF5, MXI1, TAF2, VPS35, RMDN2, RARRES1, PSMG2, APLP1, PRMT7, YJU2B, GAD2, CCDC184, ARMCX5, SGTA, HOXC6, DCAF11, MS4A2, ADAM7, CDC73, SAMM50, CCDC90B, IGFBP6, ASAP1, KCNMB4, LEO1, GTPBP4, AKT1S1, H3C2, DDX11, CD53, ZNF165, MRPS31, NRROS, C2orf69, MYBPHL, VLDLR, GET3, CMBL, RSF1, TMEM14B, CHRNE, PPM1E, MAPK11, UPP2, EIF2B1, MAP2K2, TTC23L, SMU1, DDIT3, POLH, URM1, CASP6, GALNT5, SDE2, CORT, SERTAD2, ZNF668, KIFBP, WDR70, KDM5C, SUV39H2, CTSE, SFXN3, KIR3DL1, ARL4C, ZNF546, WNT9B, ACD, CDK7, RAD9A, ZBTB20, WNT9A, ZFP64, SCGB1A1, ESPL1, VARS1, GPRIN2, BMPR2, ACSS1, COIL, LSG1, TMEM273, TSTD2, RNF44, PLCL1, PROP1, TIGD3, PKLR, AP5M1, FIP1L1, MED13L, VWF, TUBA3C, POP1, ZHX3, NUP50, PSTPIP2, COPS3, FZD1, ADAM12, TRAIP, SLC2A9, RRAS, SETDB1, PHF10, CHST5, CCDC74A, UFSP1, RPA1, FOXJ3, DIAPH1, PRG3, SPDL1, CYB5R2, TADA2B, NOC2L, SRRT, VGLL3, SETD1B, EAPP, ARFIP2, HEMK1, PRDM9, INHBE, NEFM
Column: EHF2-12-250-s001.xlsx-Sheet1-UBQLN4

Genes (11): SFRP4, LUM, CD163, S1PR3, BLM, HMGCS2, FNDC1, PTN, SCUBE2, PENK, SMOC2
Column: EHF2-12-250-s002.docx-0-SRDEGs

Genes (11): RASL11B, GRB14, MDK, ABCG2, AEBP1, HAPLN1, RARRES1, CRISPLD1, MOG, ISLR, OGDHL
Column: EHF2-12-250-s002.docx-0-Unnamed_1

Genes (10): MGST1, SERPINE2, ITGBL1, AQP4, HOPX, PLA2G2A, WNT9A, FMOD, NAMPT, FAP
Column: EHF2-12-250-s002.docx-0-Unnamed_2

Genes (10): SERPINA3, APOA1, NPPA, CENPA, CCDC80, THY1, COL1A1, UCHL1, NAP1L3, TGFB2
Column: EHF2-12-250-s002.docx-0-Unnamed_3

Genes (10): BEX1, S100A9, BMP7, NPPB, COMP, CHRDL1, EIF4EBP1, BGN, PRODH, LOXL1
Column: EHF2-12-250-s002.docx-0-Unnamed_4

Genes (7): SCUBE2, CD163, SMOC2, BLM, LUM, S1PR3, FNDC1
Column: EHF2-12-250-s002.docx-4-mRNA; EHF2-12-250-s002.docx-6-mRNA

Genes (59): MAX, HOXB13, ESR1, MED1, CTCFL, FOXA1, IRF3, SPI1, RAD21, HNF4A, JUN, CEBPB, MYC, GATA2, JUND, AR, MYOD1, GATA4, TFAP2A, GATA6, TEAD1, ETV1, PGR, ERG, TAL1, FOXA2, KMT2A, NELFE, CTCF, FOS, EGR1, OLIG2, E2F1, SMARCB1, ETS1, FOSL1, TBP, TP63, E2F4, SMC3, STAT3, ELF1, POLR2A, BRD2, NFYA, SMARCC1, NELFA, STAG1, FOSL2, FLI1, NFYB, GABPA, SUPT5H, EP300, SP2, HDAC1, SP1, TLE3, REST
Column: EHF2-12-250-s002.docx-4-TF

Genes (5): BLM, S1PR3, FNDC1, SMOC2, SCUBE2
Column: EHF2-12-250-s002.docx-5-mRNA

Genes (60): RBM15, RBM10, SCAF8, WDR33, EIF4A3, YTHDF3, CSTF2, G3BP1, RBMX, METTL1, U2AF1, YTHDC1, CPSF1, DHX9, RBFOX2, SLTM, YTHDF1, PTBP1, U2AF2, LIN28B, PUS10, YTHDF2, IGF2BP2, CSTF2T, ELAVL1, SOX2, HNRNPC, ILF3, RBM15B, WDR4, FMR1, RBM20, NXF1, CPSF7, FUS, CPSF2, HNRNPA2B1, FXR1, DDX3X, NUDT21, KHDRBS2, IGF2BP3, CHTOP, CPSF6, IGF2BP1, EWSR1, CTCF, PRPF8, TARDBP, RNPS1, MOV10, HDLBP, EIF3A, ZC3H7B, HNRNPL, SCAF4, FIP1L1, ALYREF, NONO, MTDH
Column: EHF2-12-250-s002.docx-5-RBP

Paper: PMC11769652 (part 2 of 2)
